Paper: PMC5836514
Gene lists read by software from the paper's tables and supplementary files (Rummagene). Names were converted to human gene symbols, whatever the organism studied; row order is not kept.

Column: v1.xml-Table_6-Cell_Factor
Genes (15): APEX1, ARHGAP15, CNOT10, DDX39A, DMAC1, GSTK1, LSM5, MTPN, NUCLEOLIN, PPP2R5D, RRAS, SARNP, SRPK1, SSBP1, XRCC1
